Paper: PMC7093061
Source: Rummagene, which extracts columns of genes from supplementary tables. Genes are given as human symbols even where the study used another organism, and not in the table's order.

Column: v1.xml-Table_1-Gene_Name
Genes (25): CACNB1, CACNA1B, CACNA1E, CACNA1S, CACNB2, CACNB4, CACNA2D1, CACNA1C, CACNA1D, CACNA1G, CACNB3, CACNG8, CACNG2, CACNG6, CACNG7, CACNG3, CACNA2D2, CACNG1, CACNG4, CACNA1A, CACNA2D4, CACNA2D3, CACNA1H, CACNA1I, CACNG5
